Paper: PMC5744626
Gene lists read by software from the paper's tables and supplementary files (Rummagene). Names were converted to human gene symbols, whatever the organism studied; row order is not kept.

Column: ec-7-47.nxml--Illumina_TSCAP
Caption: for the TruSeqAmplicon Cancer Panel (Illumina, San Diego, CA, USA) using the manufacturer’s instructions. **Table 2**  Truseq amplicon cancer panel gene listPIK3CAPTENPTPN11RB1RETSMAD4SMARCB1SMOSRCSTK11TP53VHL
Genes (12): ABL1 CDKN2A AKT1 CDH1 EGFR BRAF ALK ATM APC CTNNB1 CSF1R ERBB2

Column: ec-7-47.nxml--Unnamed_1
Genes (12): GNA11 HRAS IDH1 ERBB4 FGFR1 FLT3 GNAS HNF1A FGFR3 FGFR2 FBXW7 GNAQ

Column: ec-7-47.nxml--Unnamed_2
Genes (12): JAK2 MLH1 KIT MET KRAS NRAS NOTCH1 PDGFRA MPL JAK3 NPM1 KDR

Column: ec-7-47.nxml--Unnamed_3
Genes (12): SMAD4 PIK3CA SMARCB1 VHL STK11 TP53 PTPN11 RB1 SMO RET PTEN SRC
